Gene lists read by software from the paper's tables and supplementary files (Rummagene). Names were converted to human gene symbols, whatever the organism studied; row order is not kept.

Genes (8): GC, RXRA, CYP27B1, CYP24A1, VDR, DHCR7, CYP2R1, SEC23A
Column: fimmu-13-937476.nxml--Gene; Table_1.docx-2-Gene; Table_1.docx-4-Gene
Caption: patients, and the complete list of candidate SNPs for our sample is shown in **Table 3**  Characteristics of studied SNPs from vitamin D metabolism pathwayVDR12CYP24A120CYP27B1CYP2R1GCDHCR7RXRASEC23A

Paper: PMC9510606
